Gene lists read by software from the paper's tables and supplementary files (Rummagene). Names were converted to human gene symbols, whatever the organism studied; row order is not kept.

Genes (203): TSPAN13, CMAS, RPH3A, HEBP1, SCML1, C9orf78, CST7, CASP8AP2, PHLPP2, IL1RAP, CAMKMT, TFDP2, NLRP3, PDE4DIP, FUCA1, GCSAM, CCR7, LEF1, ADRB2, NPAT, ETS2, VTI1B, AK5, DCTN5, CCND2, MS4A1, TMEM245, OXNAD1, SLC1A3, CD96, CYP1B1, PLEKHA1, GRAP, UBE2Q2, TXK, IRAK3, MKNK1, CD8B, ZNF664, TCEAL8, SELENBP1, SLC26A8, EXT1, ANP32B, NCOR2, ZBTB41, CDR2, ZDHHC20, GABRR2, CD177, MKRN1, SERPINI1, TCF7, ATF7IP2, TDRD9, CCDC91, CPOX, HK3, KCNMA1, RWDD1, CLEC12A, RPIA, SLC18B1, IL1R1, GRB10, RBIS, ISCA1, IER3IP1, LAMB2, LRRC40, ZKSCAN8, ITK, GBP3, NUCB2, RANBP6, MTERF3, STS, NECAB1, DNAJA4, RAB3D, EEIG1, IL1R2, LRG1, STAP1, NFKBIA, GAS7, SLC8A1, GALNT14, ITGA6, SSB, CFAP68, SOCS3, TLR5, SESN3, GSDMB, RWDD3, RNF144A, PFKFB2, CBLB, ZC3H12D, FKBP5, HEMK2, TFPI, CLEC4D, ABCB10, ITGA4, NLRC4, H1-0, SSH1, TNIK, ATP9A, MBNL3, EPB41, LSMEM1, CLC, LSM5, ANKRD46, TBC1D19, MIMS2, HPSE, ANKH, THEMIS, ACADM, BPGM, BLNK, TESPA1, RGCC, BAIAP2L1, FCER1A, DCK, UBE3D, SMIM15, DPP4, NDUFA5, NELL2, GYG1, ASF1A, EBAG9, SIGLEC9, ZDHHC19, ISOC1, ZFAND1, DBF4, NSUN7, PRDX2, INPP4B, TRMT61B, PCMTD2, VSIG1, ACP1, TRAT1, MGAM2, LCK, TMEM14C, RALGAPA1, SLC51A, ABCE1, OPLAH, SSBP3, GOLGA8A, ZNF792, CAMK4, TBCEL, ZNF438, ZNF83, EIF2A, TRABD2A, CETN2, ODC1, SATB1, RPS27A, PMAIP1, GPR84, ZNF77, CD28, GPER1, DYNC1I2, HMGN3, CD3G, SLFN5, SUCLA2, RAN, CCNC, LHX4, LDHB, PITHD1, RASGRP1, MYH11, ALPL, ESYT1, ATP13A3, GCLC, TMEM88, LRRN3, TMTC1, HRH2, SPI1, ZMAT2, CD3D, CASP5, EIF3E, LDLRAP1, METTL18
Column: Table_1.docx-0-Genes
Caption: Click here for additional data file

Genes (13): CST7, CLC, IL1RAP, LAMB2, CD8B, NUCB2, IL1R2, NLRP3, SERPINI1, LRG1, DPP4, HPSE, NELL2
Column: fimmu-09-00993.nxml--Genes
Caption: we found that the downregulated genes demonstrated strong network connectivity using the STRING database (**3**)  Secreted proteins from meta-analysis and T2 ad hoc analysisHPSENLRP3LRG1CLCDPP4IL1R1*IL1RAPLAMB2NELL2NUCB2SERPINI1TFPI*IL1R2CST7CD8B

Genes (446): EGR1, ING2, FCGR2A, RESF1, TSN, GET3, CHST15, PLXNC1, NHSL2, NARS1, TET2, MCM5, PIH1D1, ZDHHC18, MRPS16, LRRC4, CXCR1, F2RL1, KCNJ15, MYLIP, NLRP12, AHI1, CREB5, APAF1, GADD45GIP1, TXNL4A, SVIL, CCNJL, RAB24, ROPN1L, CKS2, TMCC3, SPATA1, FBXL5, EIF4G1, RUVBL1, HCFC1, SNX10, TRPM6, NLRP6, NUCLEOLIN, LAT2, FRAT2, HSPA6, ABCF1, FPR2, GPR141, ARHGAP26, DGLUCY, NAMPT, TLR4, ASB7, CSF2RA, CYRIB, INKA2, CLEC4E, CDK2, BMAL1, MLLT3, S100A8, C3orf62, WLS, CASP4, NIN, ATP5MJ, TMEM154, ELOVL6, MCM2, YIF1A, SLU7, DCUN1D5, MAK, TNFSF14, SND1, PELI1, CYTH4, PISD, HSH2D, SMDT1, PI3, GOLPH3L, HYOU1, DYNLT1, MSL1, POP7, PNMA1, TNFRSF1A, CEP295NL, MBP, CYP4F3, CALR, PHF23, CMTM2, HCAR2, MBOAT7, WDR83OS, LTBR, THRAP3, MEA1, BCL2L15, SOD2, RASGRP4, HSD17B11, FKBP15, ANKRD13C, CSF2RB, TLR1, LARP1, TBXAS1, REPS2, SUSD6, DOCK5, ALDH1A1, GRSF1, ALOX5AP, HCAR3, MAGED2, TOMM5, FGR, CA2, RNF149, PRDM5, RNF144B, GNL2, HDLBP, CDC42EP2, NECAB2, CEACAM3, CLEC4D, WDFY3, CD300LF, HIF3A, SIRPB1, ELP6, RAF1, SERPINI1, KAT14, SLA, RNF24, CFLAR, HCK, LRRK1, STRAP, THBS1, DPAGT1, ADGRE3, CAMP, PREX1, STX11, EPM2A, NCF2, MICAL2, XKR8, CCDC167, NOTCH1, MYD88, NCF4, CDC42EP3, PCBP1, IFT38, STX3, EMG1, ZFAND5, PRDX4, ZFYVE16, ARSG, MPPE1, PLBD1, DPCD, ATF5, MMP25, TLR5, RAN, MSRB1, MAGED1, DENND5A, VNN2, C5AR1, MME, CDK4, KLHDC3, NET1, CSF3R, XPO6, RPS15A, ZNF285, CD300A, EDIL3, VAMP3, ZNRD2, FPR1, CMTM1, NUTF2P4, CTBS, GULP1, GLT1D1, HIPK1, ADI1, KDELR2, CDR2, PLAUR, ALOX5, S100A9, DENND3, RBM47, MNDA, PLB1, BCL6, ABCA13, ANTXR2, TNFAIP6, NFAM1, PNKD, SLC15A4, LRRK2, COPS2, ABHD12B, CLEC7A, ZNF410, UBFD1, MCTP1, GOT1, P2RY14, BASP1, ST6GALNAC2, PPCDC, HAL, SRP72, ALPK1, DMXL2, PARP8, NDUFA6, AQP9, PPRC1, AP5B1, STOML2, BNIP3, DUSP6, SKAP2, ARF4, BRD4, POLE3, IFNGR2, TNFRSF10C, MORC2, UXT, HRH2, CLEC4A, MPC2, UBXN10, CEACAM4, KPNA4, OSBPL1A, SECTM1, NTNG2, LGALS3, SSRP1, DAPP1, TNFSF13B, ATIC, COP1, RNF19B, SLC11A1, P2RY13, RASSF2, BZW2, RAB3D, CPQ, CNEP1R1, FFAR2, LPGAT1, FUT8, LRRC25, FRY, ZNF467, ELOVL5, DPYD, PIP4P2, CORO1C, CCDC91, NRBF2, KY, SPI1, LYST, IL1B, HUWE1, PCMTD2, RFXANK, IL6ST, TMEM252, RNF175, CEP19, IL13RA1, SLPI, MYO1F, DNAAF11, PSEN1, ATP5PF, MX2, IGF2BP2, GCA, PTPRE, LMAN1, LYN, FCAR, CRKL, MEFV, SLC35E1, PRMT2IP, SF3B3, CCT2, PPP4R1, IFITM2, DNMT1, SMCHD1, SERPINA1, PIK3R1, CXCR4, AREL1, CCR3, S100A12, IMPDH2, FAM204A, EPHB1, SLC6A6, UBE2D1, VSIR, RGS2, NABP1, MXD1, OGFRL1, RNF13, SPOPL, PYGL, ZNF516, TLR2, NIBAN1, PHC2, MGAM, BAZ2B, HSP90AB1, PDCL, RUNDC3A, NADK, SUGT1, TCN1, SHOC1, EIF2S1, PPP1R12B, LITAF, HBD, PLBD2, FAS, ZRANB1, GTF3C6, PROK2, HYCC2, ARPC5, TAF6, IRAK3, MARCKS, NUMB, LPCAT2, IPMK, EFHD2, TRPV2, CDCA7, ZNF777, TSEN34, SLC45A4, RUNX2, ALKBH7, TNFRSF1B, KCNJ2, TMEM71, HSPA9, SLC39A8, TMEM135, TECPR2, GALNT3, AGO4, CYB5R4, HDAC2, APOBEC3A, AARS1, GAB2, MLKL, PNO1, QPCT, NAA10, PAK1, RGS18, IGSF6, PRR13, ANXA3, JAK2, HTATSF1, PRDX1, NME8, CRISP3, OSGIN2, CASP1, RALB, FGD4, ATG9A, CDA, ARL11, CXCR2, LIN7A, ST8SIA4, LARP4, RAP2A, SAMM50, HSPD1, STEAP4, IRF1, GNAI1, B4GALT3, LST1, VMP1, HBE1, IFNK, JAML, AMN1, RAB33B, EHD3, DCK, CPPED1, UFC1, SNX4, PSMC4, PTAFR, CASP5, MRPL14, BID, TUBA1A, ATP5ME, TYROBP, RPL41, LIN54, NAA50, CCNG2, ZNF593, LYZ, C5AR2, NOXRED1
Column: Table_5.docx-0-Genes
Caption: Click here for additional data file

Genes (16): NLRC4, SLFN5, GRB10, ATP9A, NECAB1, TNIK, LDHB, ESYT1, IL1R1, CD3G, CBLB, ANKRD46, LCK, DYNC1I2, CCND2, TFPI
Column: Table_4.docx-0-Gene
Caption: Click here for additional data file

Genes (17): DYNC1I2, LDHB, CCND2, TNIK, CD177, TFPI, CBLB, IL1R1, NLRC4, SLFN5, ANKRD46, NECAB1, GRB10, ESYT1, ATP9A, CD3G, LCK
Column: Table_3.docx-0-Genes
Caption: Click here for additional data file

Paper: PMC5954243
